Paper: PMC10986917
Source: Rummagene, which extracts columns of genes from supplementary tables. Genes are given as human symbols even where the study used another organism, and not in the table's order.

Column: cc9-6-e1071-s001.pdf-32-Thursday_October_27_2022_4_22_05_PM
Genes (7): RPS23 RPS24 RPS25 RPS26 RPS27 RPS28 RPS29

Column: cc9-6-e1071-s001.pdf-33-S22
Genes (7): RPS15 RPS16 RPS17 RPS18 RPS19 RPS20 RPS21
